Source: Rummagene, which extracts columns of genes from supplementary tables. Genes are given as human symbols even where the study used another organism, and not in the table's order.

Genes (19): OBI1 USP39 RNF213 TRIM4 TRIM21 ARIH2 USP14 TRAF4 TRIM28 UBR5 RING1 USP9X TRAF2 BFAR TRIM56 RNF216 RNF114 HUWE1 RNF128
Column: JEM_20202144_TableS1.docx-0-Gene_symbol
Caption: quantitative PCR (qPCR) analysis to identify potential ubiquitination-modulating enzymes that can bind to TGFβR1 (**Table S1**)  lists TGFβR1-interacting E3 ligase and deubiquitinase proteins identified by MS  Click here for additional data file

Paper: PMC8091105
